Source: Rummagene, which extracts columns of genes from supplementary tables. Genes are given as human symbols even where the study used another organism, and not in the table's order.

Genes (9): AMPD3, CDK6, ENPP1, ENTPD1, FOXO1, KLF12, LIPG, PLCB1, PPARGC1A
Column: 41538_2025_Article_476.nxml-Table_8-Primer

Genes (557): A4GALT, ABAT, ABCA3, ABCA5, ABCA7, ABCC10, ABCC4, ABHD2, ACAA2, ACAD9, ACADL, ACKR4, ACOT7, ACSF2, ACSS3, ACVR1, ADAMTS10, ADAMTS4, ADCY6, ADCY7, ADGRF5, ADH4, ADRA2B, AFF4, AGBL5, AGPAT5, AHNAK, AKR1C3, AKT1, ALDH3A1, ALKBH5, ALOX15, ANAPC11, ANAPC15, ANGPT1, ANGPTL4, ANO2, AOC3, APBB1, APLF, APLN, APOE, AQP1, ARF6, ARHGEF26, ARMC2, ART3, ASB11, ASMTL, ASPA, ATOH8, ATOX1, ATP2A1, ATP2A2, ATP5IF1, ATXN7, B3GALT4, BAK1, BCL6, BHLHE40, BLOC1S1, BMP1, BOLA1, BRF1, BTN1A1, C1QC, C1QTNF5, C1S, C2, C3, CA4, CAB39, CACNA1S, CACNA2D2, CACNG1, CADM2, CALHM3, CAMK2B, CAMKV, CAPN5, CASP9, CASQ1, CBFA2T3, CBS, CCDC78, CCDC8, CCDC85B, CCL14, CCN5, CCNG2, CD200, CD248, CD36, CD8B, CD93, CDC5L, CDK18, CDKN2C, CDKN2D, CENATAC, CEP112, CEP57, CES1, CGN, CHCHD10, CHPF, CHRNA1, CHRND, CHST2, CILP, CIRBP, CISD3, CLEC11A, CLEC2D, CLEC3B, CLIC4, CLMP, CLN3, CLTB, CNTNAP1, COBL, COMMD1, COMMD6, COMMD8, COX6A1, CPA4, CPEB1, CPT2, CPXM1, CRK, CROCC, CSKMT, CST3, CST6, CTNNBIP1, CTSZ, CXCL12, CXCL14, CXCL9, CXXC5, CYB561, CYB561A3, CYBA, CYLD, CYP4B1, D2HGDH, DAB2IP, DBP, DBT, DDT, DDX24, DHX35, DHX58, DMPK, DNAJA4, DNLZ, DNPEP, DNPH1, DOHH, DPM3, DPP6, DPP7, DRAP1, DUSP6, DYNC2I1, DYRK1A, DZIP1, ECI2, ECM1, EDA, EDF1, EEF1D, EHBP1L1, EHF, ELL, ELOB, ELOVL5, EMC10, EPHA4, EPHB2, EPS8, ERLEC1, ESPN, ESR2, EVL, EXOSC4, EZR, F8A1, FBXL18, FBXL22, FBXL5, FBXO5, FBXW8, FDX2, FGFR3, FGFRL1, FKBP2, FMNL1, FNBP1, FOXO1, FOXO3, FRZB, FYB1, GADL1, GALK2, GAMT, GAPDH, GCNT1, GDAP1, GNAZ, GPAA1, GPC1, GPC5, GPIHBP1, GPNMB, GPR157, GPR176, GPRC5B, GPS1, GPT, GRTP1, H2BC21, HCRTR1, HDDC3, HDGF, HECW2, HEG1, HENMT1, HERC3, HIF3A, HMG20B, HNRNPA0, HSD17B8, HSF2, HSF4, HTRA3, ID4, IFT81, IGFBP2, IGFBP4, IGFBP5, IGSF8, IL1B, IL27RA, IL2RB, IL33, IL5RA, IL6ST, IL7R, INHBB, INO80B, INPP4A, IRAK2, IRF1, ITGB6, ITIH4, JAG2, JAKMIP3, JMY, JUND, KALRN, KCNC4, KCNE4, KCNJ8, KCNMB1, KCNMB4, KCNT1, KIAA0753, KIF22, KIF4A, KLF3, KLHDC3, KLHL12, KLK15, KLK7, KLRC1, KREMEN1, KRT1, LAMTOR3, LENG8, LGALS1, LGALS9, LGI1, LIMA1, LIPG, LPAR3, LPL, LSM7, LYL1, LYNX1, LYRM4, MAF1, MAFA, MAFB, MAP3K5, MAP7D1, MB, MCFD2, MDK, MDM2, MDP1, ME2, MED24, MED30, MEF2D, MET, MICAL1, MMP14, MMP15, MMP2, MRPL40, MRPL41, MRPS25, MRPS26, MT-CO1, MT-CYB, MT-ND1, MT-ND2, MT-ND4, MT-ND4L, MT-ND5, MT-ND6, MT3, MUC1, MUSK, MVP, MXRA5, MXRA8, MYBPC2, MYL6, MYO5A, MYOT, MYOZ1, NACC2, NAT9, NBL1, NCEH1, NCR3LG1, NDUFA6, NDUFAF2, NDUFAF8, NDUFB1, NDUFB11, NDUFS6, NECTIN2, NF2, NFAT5, NHERF2, NHLRC1, NIM1K, NOD2, NOS2, NPR3, NQO2, NR3C2, NR4A3, NRAS, NSD3, NSMAF, NT5C3A, NTAQ1, NTF4, NTN4, NUPR1, OAZ2, OGA, OGT, ORAI1, OSBP2, OSBPL5, OTOL1, P2RX6, P3H3, PADI4, PAGR1, PAK6, PAOX, PCM1, PDE4A, PDGFRL, PEBP1, PEMT, PFDN2, PFKFB4, PGGHG, PGP, PIN1, PITX2, PLAT, PLK3, PMS1, PODXL, POLH, POLR2E, POLR2L, POLR3K, POMP, PPARGC1A, PPIE, PPIL4, PPIP5K1, PPM1J, PPP1R14C, PPP1R26, PPP1R3A, PPP1R3F, PRKCZ, PRKN, PRPF31, PSENEN, PSMG4, PSRC1, PTGDS, PTGER4, PTPA, PTPN23, PTPRB, PTPRC, PVALB, PXMP2, PYM1, PYROXD1, RAB1B, RABGEF1, RAC2, RALGDS, RAMP1, RANBP2, RARRES2, RBM42, RBM8A, RELN, REV3L, RGL2, RGMA, RHOBTB3, RNF128, RNF149, RNF166, RNF220, RORA, RSF1, RSPH9, RSPRY1, RUSC1, RYR1, RYR2, S100A14, S100A2, S100A4, SACK1H, SART1, SBK1, SCN1B, SCN4B, SCNM1, SDC1, SELENOP, SELP, SEMA3F, SERPINB5, SERPING1, SETMAR, SFRP1, SGK1, SH3GLB2, SIPA1, SIRPB2, SIX2, SLC26A2, SLC38A10, SLC38A3, SLC66A2, SLC7A2, SLC7A3, SLC7A8, SLC9A5, SLIT2, SMG1, SNAPC5, SNRNP25, SNRNP35, SOD3, SORBS1, SOX17, SPEG, SPIB, ST3GAL2, ST3GAL3, ST8SIA2, STAB1, STAC3, STMN1, STX11, STXBP6, SURF1, TAC1, TAF4, TAGAP, TARBP2, TBX3, TEK, TEP1, TGFBR1, THAP7, THBD, THY1, TIMM10, TIMM13, TIMM17A, TIMP4, TMED3, TMIE, TMPO, TMSB10, TNFAIP2, TNFRSF19, TNNC2, TNNI2, TNNT3, TOB1, TOMM22, TPGS1, TPI1, TPPP3, TPR, TRAF3IP2, TRIM33, TRIM41, TRIM7, TRPM4, TSPAN15, TSPYL4, TXK, TXNDC5, UBE2G1, UBOX5, UQCC2, UQCR10, UQCR11, UQCRQ, USP2, USP25, VAMP8, VEGFA, VSTM2A, WBP1, WFIKKN1, ZBTB33, ZBTB46, ZFAND4, ZFP91, ZFYVE19, ZG16B, ZIC3, ZMYM1, ZMYND19
Column: 41538_2025_476_MOESM2_ESM.xlsx-DEGs-Unnamed_19

Genes (358): A2M, AADAC, ABCA10, ABCA2, ABCA9, ABCC4, ABLIM1, ACOT7, ACTR3, ADA2, ADAM11, ADAM23, ADAMTS16, ADCY1, ADCY7, ADGRB2, ADH4, ADM5, ADRA2A, AGER, AKAP9, AKNA, AKR1C3, APOL1, AQP1, ARAP2, ARHGAP9, ARMC2, ASPM, ATAD2, ATP2A1, ATP2A2, BCL6B, BEST3, BGN, BLOC1S1, BMAL2, BMP7, BRCA1, BRF1, BTN1A1, BUB1, C1QTNF3, CA4, CACNA2D2, CACNG1, CADM4, CASP4, CBS, CCDC39, CCDC78, CCL14, CCL5, CCR5, CD200, CD24, CD40LG, CD79A, CD83, CDC25A, CDCA5, CDH2, CDH26, CDK6, CELSR1, CENPK, CENPL, CENPW, CGAS, CH25H, CHEK1, CHRDL1, CHRNE, CIB2, CIITA, CILP, CITED1, CLEC2D, CLEC4A, CLN3, CNDP2, CPE, CPEB1, CRABP1, CRABP2, CRIP1, CSF3, CSK, CST6, CTH, CTSH, CX3CL1, CX3CR1, CXCL11, CXCL13, CXCL14, CXCR3, CYB561, CYS1, DAPP1, DBP, DCLRE1B, DDIT4, DHRS12, DHX58, DLK1, DNAJA4, DNAJB5, DOCK5, DRD1, DTL, DUSP5, DYNC2I1, DYRK1A, E2F2, ECT2, EDA, EGFR, ELL, ENPP5, ERCC6L, ESM1, EZH2, EZR, FBXO5, FGD2, FGFRL1, FIGNL1, FLT4, FRMPD4, FZD4, GADL1, GAL, GAPDH, GBP2, GEN1, GNAO1, GPC5, GPR18, GPR82, GPRC5B, GPS1, GSN, GYG1, HAAO, HASPIN, HAVCR2, HGD, HIF1A, HMGB3, HMOX1, HNRNPC, HPCAL4, HRH2, HSH2D, ICAM3, ID4, IDO1, IFIT2, IGH, IL2RB, IL9R, INHBB, IPCEF1, IRAK4, IRF1, ISG20, ISLR, ISM1, ITGB8, ITK, JAKMIP3, JCHAIN, KCNA5, KCNAB1, KCNJ8, KIF14, KIF15, KIF25, KLK15, KLK7, KNL1, KRT1, L1CAM, LAG3, LAMB3, LARP6, LBP, LGI4, LMTK1, LPAR2, LPAR3, LYVE1, MAP6, MAP9, MARCKSL1, MCM2, ME2, MELK, MERTK, MGP, MICAL1, MMP19, MMS22L, MSLN, MSMB, MSR1, MT3, MTHFD1L, MUSK, MX1, MYBPC2, MYCL, MYMK, MYOC, NAPSA, NCAM1, NCR3LG1, NIM1K, NLRC3, NLRC4, NOD2, NOG, NPPC, NPR3, NR4A3, NRDC, NTMT2, NTNG2, NTRK2, NUDT8, NXPH1, ODAD3, OTOG, OTOL1, OXER1, P2RY8, PAOX, PBK, PCOLCE, PCSK6, PDCD1, PDP1, PIM1, PLA2G4A, PLCG2, PLIN1, PLIN2, PLK1, PODN, POLD1, PPP1R1A, PPP1R3A, PRDM1, PREX1, PRKX, PRMT7, PRUNE2, PTGR1, PTTG1, PTX3, PVALB, PXMP2, RAB29, RAB37, RACGAP1, RARRES1, RASA2, RASGRP1, RDH10, RELT, RGCC, RSPH14, RUNX2, SAMHD1, SCFD1, SCNM1, SCPEP1, SELP, SERPINB5, SERPINF2, SETMAR, SGCG, SH2D1A, SH2D2A, SH2D4A, SH3BP1, SIAH2, SIGLEC5, SLAMF7, SLC10A6, SLC16A6, SLC26A2, SLC26A8, SLC2A10, SLC2A3, SLC38A1, SLC38A3, SLC7A3, SLC7A5, SMC2, SMOC1, SORL1, SP100, SPAG1, SPEG, SPG21, SPN, SQLE, ST3GAL2, STAT4, STIL, STMN1, STRA6, STT3A, SUSD1, SUSD5, SVIL, SYT12, SYT15, TAC1, TARS1, TC2N, TFPI, TFPI2, TGM2, TNFSF9, TNNT2, TNNT3, TNS1, TP73, TPI1, TPPP2, TRAPPC13, TRHR, TRIM25, TRIM5, TRIM52, TRIP13, TRPM4, TSPAN4, TSPO, TTC7A, TUBB, TXK, UBE2L6, UGT8, UHRF1, UNC119, UNC80, UQCR10, VIT, VSTM2A, VWA2, WDFY4, ZG16B, ZNF750, ZWILCH
Column: 41538_2025_476_MOESM3_ESM.xlsx-DEGs-Unnamed_19

Genes (390): AARS1, ABCA2, ACHE, ADAMTS5, ADAMTS7, ADAMTS8, ADGRB2, ADGRF1, ADRA2A, ADRA2B, AKNA, ANGPTL1, ANKRD44, ANXA8, AOAH, ARAP2, ARHGEF10, ARSK, ASCC1, ASPM, ATP13A2, ATP1B1, BAK1, BEST3, BGN, BLNK, BLVRA, BMAL2, BRCA1, BRF1, C1QTNF2, C1QTNF3, C2, CACNA1B, CADM4, CARD9, CARMIL1, CASP4, CASP8, CCDC34, CCL5, CCR5, CD22, CD24, CD248, CD27, CD40LG, CD74, CD83, CD8B, CDC45, CDCA5, CDH2, CDK18, CDKN1C, CENPK, CENPL, CENPT, CENPW, CERK, CH25H, CHAF1A, CHRDL1, CHST6, CIB2, CIITA, CITED1, CKAP4, CLIP2, CMC1, CNDP2, COA8, COMMD6, CRABP2, CREB3, CRIP1, CSK, CTSH, CXCL11, CXCL13, CYP2B6, CYP4F22, DAPP1, DCLK3, DCLRE1B, DHX58, DISP1, DNAJB5, DOCK5, DTL, DUSP5, DYNC2I1, ECT2, EDEM2, EFEMP2, EIF3E, EMILIN1, EPB41L4A, EPHA4, ERAP2, ERCC6L, ERFE, ERV3-1, ESM1, ESR2, EZH2, FAM111B, FES, FGD2, FGFR3, FGG, FIGNL1, FLT3LG, FOXO1, FRMPD4, G6PD, GAS7, GATA1, GBP2, GBP6, GCNT1, GCNT4, GEN1, GINS2, GLDN, GPC5, GPSM1, GRN, GSN, GZMB, HAAO, HAP1, HCST, HECW2, HIF1A, HIF3A, HMOX1, HPCAL4, HSH2D, HTATIP2, ICAM1, ICAM3, IFIT1, IFNAR2, IGFBP2, IGFBP4, IGSF8, IL12RB1, IL3RA, IL4R, IL9R, INHBA, IRF7, ISG15, ISG20, ISLR, ITGB8, ITK, ITM2C, JAKMIP3, JCHAIN, KCNAB1, KCNK1, KCNK13, KIF15, KIF22, KNL1, KRT1, KTN1, LAG3, LARP6, LIPC, LIPG, LMTK1, LOXL1, LPAR2, LPAR5, LPCAT4, LTC4S, MAN1A2, MAP9, MASTL, MBOAT7, MCM2, MDK, MED30, MEGF6, MELK, MGP, MICALL2, MMP19, MMP28, MMRN1, MS4A1, MSR1, MSTN, MT3, MVP, MX1, MYBPH, MYL3, MYMK, MYOF, MYORG, NCAM1, NCF1, NCR3LG1, NDE1, NECTIN2, NGFR, NHERF2, NHS, NLRC3, NLRC4, NLRC5, NPC2, NPPC, NPTXR, NRP2, NSD2, NT5C3A, NTMT2, NTN4, NTRK2, NUPR1, NXPH1, OMG, ORAI3, ORC1, OXER1, P2RX1, P3H3, PANK4, PAOX, PAPSS1, PAX8, PBK, PCSK6, PDCD1, PDIA5, PDP1, PDZD2, PEPD, PIM1, PITX2, PLAT, PLAU, PLCG2, PLEK, PLIN1, PLIN2, PLK1, PLK3, POLD1, PPIP5K1, PPP1R1B, PRDM1, PRKX, PRMT7, PRUNE2, PSMB10, PSRC1, PTGDR2, PTPRB, PTTG1, PTX3, RAB15, RAB27A, RAB37, RASA3, RASGRF2, RASGRP1, RCN3, RELN, RELT, RET, RGS14, RGS2, RILPL2, RIPK3, RP2, RUNX1, RYR2, S100A4, S100B, SACK1D, SAMHD1, SCN7A, SDC1, SERPINF2, SERPING1, SERPINH1, SETMAR, SGPL1, SGSM2, SH3BP1, SH3BP2, SIGIRR, SIGLEC5, SIPA1, SLC10A6, SLC16A6, SLC2A3, SLC38A1, SLC7A3, SLC7A5, SLC8B1, SLC9A5, SMOC1, SOCS2, SORL1, SP100, SP110, SPAG1, SPHK1, SRC, SRXN1, ST3GAL1, ST3GAL3, STRA6, STT3A, STX11, STXBP5, SUSD1, SUSD5, SYT12, TAGAP, TAP1, TAP2, TAPBP, TARS1, TBC1D10A, TBC1D2B, TBX3, TC2N, TCF15, TF, TFPI, TGM2, THBD, TIAM1, TIGIT, TIMP3, TIMP4, TMSB10, TNFAIP2, TNFAIP3, TNFRSF11B, TNFRSF1B, TNFRSF21, TNNT2, TOMM34, TP53I3, TP73, TPM1, TRAF3, TRAF3IP2, TRHR, TRIM25, TRIM28, TRIM47, TRIM5, TRIM52, TRIP13, TSPO, TTC7A, TTF2, TUBB, UBA7, UBE2L6, UHRF1, UNC119, UNC93B1, UPB1, URB1, VAMP8, VASP, VCAM1, VDR, VIM, VIPR2, VIT, VSIG4, WARS1, WDHD1, WDR4, WHR1, WWC1, ZFAND4, ZWILCH
Column: 41538_2025_476_MOESM4_ESM.xlsx-DEGs-Unnamed_19

Genes (136): ABAT, ABCA3, ABCA5, ABCA7, ABCC4, ACAA2, ACADL, ACKR4, ACVR1, ADCY6, ADCY7, ADH4, ADSS1, AGPAT5, AKR1C3, AKT1, ALDH2, ALDH3B1, AMPD3, ANGPT1, AOC3, ASPA, ATP2A1, ATP6V1F, BAK1, BCL6, CARNS1, CBS, CCL14, CCNG2, CD36, CDKN2D, CKB, CKM, COL11A2, COL27A1, COL4A1, COL4A2, COX6A2, CPT2, CRKL, CTPS2, CXCL12, CXCL6, CXCL9, CYLD, DAB2IP, ECI2, ELOVL5, ENO3, ENPP1, FBP2, FGFR3, FLOT1, FOXO1, FOXO3, GADL1, GALK1, GAMT, GAPDH, GMDS, GPAM, GPT, GPT2, GUK1, HDDC3, HSD17B8, IL1B, IL27RA, IL2RB, IL33, IL5RA, IL6ST, IL7R, INHBB, ITGB6, KCNMB1, KCNMB4, LAMTOR3, LIPG, LPAR3, LPIN3, LPL, MAP3K5, MBOAT2, MDM2, MET, MGST2, MT-ATP6, MT-CO1, MT-CYB, MT-ND1, MT-ND2, MT-ND4, MT-ND4L, MT-ND5, MT-ND6, NCEH1, NDUFA6, NDUFB1, NDUFB11, NDUFS6, NOD2, NOS2, NRAS, NT5C2, OGA, OGT, PANK1, PDE4D, PFKFB4, PFKM, PGM1, PIK3R3, PKM, PLCB1, PLK3, POLH, PPARGC1A, PPP1R3A, PPP1R3F, PPP2R2A, PPP3CA, PRKCZ, PYGL, RAC2, RYR2, SGK1, SLC38A3, TEK, TGFBR1, TPI1, UQCR10, UQCR11, UQCRQ, VEGFA
Column: 41538_2025_476_MOESM5_ESM.xlsx-Sheet1-GBG_vs_NBG

Genes (85): ABCA10, ABCA2, ABCA8, ABCC1, ABCC4, ACO2, ADCY1, ADCY7, ADH4, AKR1C3, AMPD3, ASNS, ATP1A1, ATP6V0D2, BIRC3, BMP7, BRCA1, CBS, CCL14, CCL5, CCR5, CD40LG, CDK6, CKM, CNDP2, COL15A1, COL2A1, CSF3, CTH, CX3CL1, CX3CR1, CXCL11, CXCR3, DDIT4, EDA, EGFR, ENPP1, ENTPD1, ENTPD8, EZH2, FLT4, FZD4, GADL1, GAPDH, GLS, GRK3, HACD1, HK2, IGH, IL2RB, IL9R, INHBB, IRAK4, IRF1, ITGB8, LAMB3, LBP, LPAR2, LPAR3, LPIN2, NOD2, NTRK2, PDE11A, PFKM, PGAM2, PLA2G4E, PLCG2, PLIN1, PLK1, PPP1R3B, PYGL, RELT, SETMAR, SLC38A1, SLC38A3, SLC7A5, SQLE, ST3GAL2, TNFSF9, TNXB, TPI1, TRIM25, TSPO, TYMS, UQCR10
Column: 41538_2025_476_MOESM5_ESM.xlsx-Sheet1-FBG_vs_GBG

Genes (89): ABCA2, ACHE, AMPD2, ATP1B3, ATP6V0D2, CASP8, CCL5, CCR5, CD27, CD40LG, CNDP2, COL1A1, COL6A3, CREB3L1, CXCL11, DTYMK, DUSP5, ENO2, ENTPD1, ENTPD8, EZH2, FGFR3, FLT3LG, FOXO1, GFPT2, GGT1, GLS, GLUL, GMDS, GPX1, HACD1, HK1, ICAM1, IFNAR2, IL12RB1, IL3RA, IL4R, IL9R, INHBA, ITGB8, LIPC, LIPG, LPAR2, LPAR5, LPCAT4, LPIN2, MBOAT7, MSTN, NGFR, NPC2, NPL, NSD2, NTRK2, PANK1, PAPSS1, PAPSS2, PCK2, PFKL, PIK3R5, PLAU, PLCB1, PLCG2, PLIN1, PLK1, PLK3, PPP1R1B, PYCR1, RASGRF2, RASGRP1, RELN, RIPK3, RYR2, SETMAR, SLC38A1, SLC7A5, SOAT1, SOCS2, TAP1, TIAM1, TNFAIP3, TNFRSF10C, TNFRSF11B, TNFRSF1B, TNFRSF21, TRIM25, TSPO, UNC119, UPB1, VCAM1
Column: 41538_2025_476_MOESM5_ESM.xlsx-Sheet1-FBG_vs_NBG

Paper: PMC12234997
